Paper: PMC2695005
Gene lists read by software from the paper's tables and supplementary files (Rummagene). Names were converted to human gene symbols, whatever the organism studied; row order is not kept.

Column: pgen.1000539.s008.xls-Sheet1-Unnamed_4
Caption: CHARGE-only analysis. The top SNPs for WC were in the FTO and MC4R genes (**Table S3**)  Comprehensive results from the CHARGE consortium for Waist Circumference with P<9.9×10−6.(0.04 MB XLS)  Click here for additional data file
Genes (21): APOC1 BHLHE22 CDH12 CYB5R2 DARS1 DNAJC15 EIF4E3 FTO HCN4 IFIT1 LCT MC4R NRXN1 NRXN3 OSTF1 OVCH2 PCDH20 PKHD1 PKP1 SV2C ZNF718

Column: pgen.1000539.s009.xls-Sheet1-Unnamed_4
Caption: CHARGE consortium meta-analysis results for BMI can be found in **Table S4**  Comprehensive results from the CHARGE consortium for body mass index with P<9.9×10−6.(0.04 MB XLS)  Click here for additional data file
Genes (25): BCDIN3D CFAP418 DIRAS2 FAIM2 FTO HDAC4 HOXB1 HOXB3 HOXB4 KCNJ2 KDM4C LINGO2 MC4R NAALADL2 NRXN3 PCDH20 PKHD1 PMAIP1 POC5 POLK SFRP2 ST3GAL1 SV2C TFAP2B TMEM18
